Gene lists read by software from the paper's tables and supplementary files (Rummagene). Names were converted to human gene symbols, whatever the organism studied; row order is not kept.

Genes (8): DEFB103B, DEFB104A, DEFB106A, DEFB112, DEFB119, DEFB123, DEFB129, SPAG11B
Column: rsos.241154.nxml-Table_2-gene

Paper: PMC11521603
